Gene lists read by software from the paper's tables and supplementary files (Rummagene). Names were converted to human gene symbols, whatever the organism studied; row order is not kept.

Genes (19): ATN1, ATXN1, ATXN1L, ATXN2, ATXN2L, ATXN3, ATXN3L, ATXN7, ATXN7L1, ATXN7L2, ATXN7L3, ATXN7L3B, CACNA1A, CACNA1B, CACNA1E, RERE, TBP, TBPL1, TBPL2
Column: 439_2023_2607_MOESM1_ESM.xlsx-Suppl_Table-Supplementary_Table_Gene_constraint_metrics_for_polyQ_SCA-associated_genes_and_their_paralogs_gnomAD_v2_1_1_database
Caption: Supplementary file1 (XLSX 13 KB)

Genes (10): ATN1, ATXN1, ATXN7, ATXN7L2, ATXN7L3, ATXN7L3B, CACNA1A, CACNA1E, TBP, TBPL2
Column: 439_2023_Article_2607.nxml--Disease
Caption: ATXN1 paralog frequently called ataxin 1 like (ATXN1L) or brother of ataxin 1 (BOAT; 16q**2**)  Description of human paralogs of genes involved in polyQ SCAs reviewed in this studyATXN1LATXN2LATXN3L8q23.2CACNA1B1q25.3ATXN7L11p13.317q21.3112q21.1TBPL114q22.3RERE

Genes (7): ATXN1L, ATXN2L, ATXN3L, ATXN7L1, CACNA1B, RERE, TBPL1
Column: 439_2023_Article_2607.nxml--Paralog

Paper: PMC10676324
